Source: Rummagene, which extracts columns of genes from supplementary tables. Genes are given as human symbols even where the study used another organism, and not in the table's order.

Genes (7): FLII, CKB, DDX5, MSH2, VIM, BECN1, VWF
Column: ADVS-12-2500919-s001.pdf-1-Unnamed_0

Genes (14): ASXL1, PPP2R2A, PPP2R1A, VTN, NPM1, MARK2, SRPK2, LAMB3, EIF4A1, HSPB1, LAMA3, ATP1A1, MAPKAP1, PRKAA1
Column: ADVS-12-2500919-s001.pdf-2-Gene_Symbol

Paper: PMC12097031
